Paper: PMC3648552
Source: Rummagene, which extracts columns of genes from supplementary tables. Genes are given as human symbols even where the study used another organism, and not in the table's order.

Column: pone.0063879.pdf-0-Unnamed_7
Genes (8): RUVBL1 PFDN2 PDRG1 RPAP3 DNAAF10 PFDN6 PIH1D1 RUVBL2
